Paper: PMC6267266
Source: Rummagene, which extracts columns of genes from supplementary tables. Genes are given as human symbols even where the study used another organism, and not in the table's order.

Column: 428_2018_Article_2434.nxml--Marker
Caption: or more of the cytotoxic markers (i.e. CD56, granzyme B, TIA-1 and perforin) and/or CD**2**  Immunohistochemical and in situ hybridization results in nasal-type extranodal NK/T cell lymphomasGranulysinCD56Granzyme BTIA-1PerforinEBERCD2CD3 (cytoplasmic)CD7CD43CD5CD30
Genes (7): CD2, CD5, CD7, NCAM1, SPN, TIA1, TNFRSF8
